Paper: PMC7131841
Gene lists read by software from the paper's tables and supplementary files (Rummagene). Names were converted to human gene symbols, whatever the organism studied; row order is not kept.

Column: CAM4-9-2372-s001.doc-0-Gene
Caption: Click here for additional data file
Genes (10): ANO1, ANO10, ANO2, ANO3, ANO4, ANO5, ANO6, ANO7, ANO8, ANO9
